Source: Rummagene, which extracts columns of genes from supplementary tables. Genes are given as human symbols even where the study used another organism, and not in the table's order.

Genes (25): CAPRIN2 CD300A CFAP410 DDX3X EXOC3 GLT1D1 KRIT1 LCORL MIB2 MYO15B NCOA1 NPL ODF2L PFDN5 POP5 RBM38 RPAIN RPGR RPS24 SNRPE TAL1 TRRAP WBP1 ZNF266 ZNF517
Column: 40959_2025_Article_345.nxml-Table_2-Alternative_Splicing_Event

Genes (15): CAPRIN2 FASTKD3 GLT1D1 KRIT1 LCORL NCOA1 NPL ODF2L RBM38 RPAIN RPGR RPS24 SHMT2 TAL1 ZNF266
Column: 40959_2025_Article_345.nxml-Table_3-AS_Event

Paper: PMC12084991
